Paper: PMC7061208
Source: Rummagene, which extracts columns of genes from supplementary tables. Genes are given as human symbols even where the study used another organism, and not in the table's order.

Column: BMB-53-082_Supple2.xls-up_T24_vs_SV_HUC_1-Unnamed_14
Caption: named hsa_circ_0075828 in circBase database was the most highly expressed in 5637 and T24 (**Table S1**)
Genes (401): SLC38A7 EIF2S3 LGALS1 EVC2 DNHD1 DYNC2H1 FMNL2 INSIG1 ZNF451 COL24A1 LAMA5 RAB31 TTC1 ADGRB3 PPP4R3B WDFY3 PDLIM1 ARPC1B HMGA2 B4GALT6 AKAP10 DDX11 COL8A1 GRB10 EFEMP1 TM9SF4 QSER1 FBXO11 CNIH3 LTBP4 UHRF1 NEK9 DDX17 DCAF1 IFT46 ARHGEF12 CACNA1A CD320 PRKACB HCLS1 MYOF PRDM5 RIN2 ACTG2 OSBPL2 PTPRG RPL13A DUS2 RNLS CKAP5 EEF2 TMX4 INTS4 CD74 ATP6V0B FBXO10 NUP98 ADGRL2 BNC2 TARS2 FMN1 NUCB1 GK MAST2 SHC3 PSMA7 DUSP16 RNF114 ARVCF ST6GAL1 RAD51 LPP YBX3 ASH1L FBN1 LCAT XPO6 UNK NEMF SLC11A2 MAP3K11 PHF21A PRSS57 TATDN3 SLC25A3 UBASH3B SUPT5H BCL11B CNOT1 TFCP2 FLI1 UNC13B PATL1 TLN1 SULT1A3 FBLN1 NXN GAK ZNF618 HIPK3 ZEB1 CREB3L2 C1orf54 THBS1 PCBP2 ZNF142 SSH2 INTS3 SPATA6 MYH9 TIPARP PICALM ZNF462 DHDDS RNF38 PIF1 RNF170 ZNF81 CASC3 INPP4B TEP1 SNAP47 LMBR1L DYNC1LI2 FASTK CMIP RAI14 EPB41L4A RBPMS HPS4 ADCY2 ME2 SNX11 HLCS WSCD1 GLIS1 INO80 CCT8 TMEM147 ATM TOX2 TP53BP1 DENND3 FGFR1 IL1RN RNF121 ANAPC7 FZR1 MPO MRAP2 DLGAP4 FSCN1 C4orf36 SOX6 MCC GATAD1 DNMT3A PLEKHM2 ITGB7 DGKA ARID1B POC1B CNN2 GGT7 ITGAX PRSS12 ZP3 MAP3K13 DKC1 MLLT3 WASHC4 MAOA MARCKSL1 RBBP8 SCARA3 MRPL4 SHKBP1 MTPAP CRYZL1 CYP2S1 INTS9 SFMBT2 BCAS3 ITFG2 TTBK2 VPS13B ANXA6 PLCG2 LDLR SPRR1B ATP11C FOXJ2 ASPHD1 COPZ2 FOCAD DYNC1H1 RPL34 QTGAL NUDC MCM7 CTPS2 RGS12 EIF3D PRKG2 TPT1 ATF1 CUL7 TUBA1C ETV6 TMEM230 WWP2 HDAC9 SUSD1 TBC1D19 PTPN12 PDE10A CORO2A BRCA2 ZCCHC7 ADCY9 QPRT CDYL2 TRIP4 UBE2C CEP72 STK40 RSPRY1 MT-ND5 ZNF778 BBS1 SPOCK1 KRT1 RCL1 TMEFF1 ACAD10 P2RX1 EIF2AK3 RFX2 ZFPM2 KIFC1 FAM135A THSD4 EDA2R POLR2E NUP214 RASSF2 SIAE CELSR1 VMP1 VPS72 TTC28 COL3A1 CDH13 PABPC1 UBR1 SOBP BLTP3A TIMP1 ADSL TENT4A PPA2 TMEM245 WNK1 CDC40 PSMA5 XPO5 VIPR1 ST3GAL3 PCCA SNRNP40 TRIM24 BACH1 IKBKB FNDC3B NUFIP2 TTC19 FANCA GLIS3 OCRL SNRPN SUCO MIA3 UBE4B SUSD6 PCCB CYFIP1 KRT5 PABPC4 TMTC1 TMEM268 COA8 RHBDD1 AURKB SLC39A8 ITGB1BP2 NID1 KCNQ5 STIM2 NUP155 RAVER2 S100A2 CACHD1 NTRK2 STX1A KIAA1549L KDM4B EXTL3 PIP5K1C TBC1D9 NEK4 KDM8 TRAPPC4 CASTOR2 ELOVL6 VEGFC ROBO2 G6PD GDI2 ARID3B PLEKHA4 APLP2 ITPRID2 DOHH KNTC1 COA1 POC1A DIP2C FMNL3 BOP1 TOM1L1 ACOT8 SMN1 FLNA ITPKC SLC9A5 AHNAK RANBP1 NALCN DDX55 ZNF608 TGFB1 GSE1 SNX19 FAM120B ENGASE MYL9 CD44 PNPLA3 GALNT18 ZNF710 XPO1 ZBTB35 CAMK4 SCD PLK1 SSBP2 GOLM2 SCAP KIAA1328 UBAP2 EPB41L1 UNC5D RRBP1 TSPAN4 RBMS3 CPT1A ATP9A RMC1 ZNF521 NAV1 SATB1 ESPL1 FAM53B ZMYM4 NAIP CCDC40 ZBTB20 ABCC1 PRKD1 MIER1 NCEH1 TMEM59 RELB TMSB4X DNAJB12 FRYL TBCD RNF126 MCCC1 TNFRSF21 LRP5 H3-3B GATAD2A RICTOR SERINC1 TNRC6B PPP3CB PDGFRL TRABD2A ADAMTS6 CFAP251

Column: BMB-53-082_Supple2.xls-up_s5637_vs_SV_HUC_1-Unnamed_14
Caption: named hsa_circ_0075828 in circBase database was the most highly expressed in 5637 and T24 (**Table S1**)
Genes (185): RASGEF1B GPR137B DNAJB6 CDYL2 SMURF2 GRB10 OGG1 PTPRK HMGA2 KIAA1549L E2F3 RFX2 BIRC2 SNX11 PTGES3 FSCN1 PHF12 SFMBT2 BMAL2 ATG7 NUP107 HAS2 RCL1 EEF2 ZNF532 SLC22A3 FOSL1 FAM120B TATDN3 SETD5 ACOX1 FAM193B RAD23B SULF2 UBE2F SNX6 RAPGEF5 MTMR14 MAP3K4 CAPRIN1 UBAP2 PDE4D PTPN12 CRACD CLK1 EIF3D PDIA3 IFNGR2 ITGA3 HUNK NOX4 TNS3 NAV3 DCBLD2 ANXA6 CUX1 LPAR3 WDR41 LPAR1 PSD3 ZNF646 NECTIN1 SMN1 GFPT2 SLC37A3 FNDC3B FUT8 RTEL1 ARPC4 NID1 MBTD1 AASS USP1 TRAPPC4 TRIO THBS1 ETV6 INO80 EMC3 JADE3 BNC2 SCLT1 PDZD2 COA1 CDKAL1 SMO SIAE FBN2 CD59 ZBTB20 LYPD6 CFLAR SLC9A8 ITGB4 CNN2 MAP3K5 FMN1 AGAP6 VASH2 HIPK2 TNFRSF21 PLEC NALF1 KDM4B ENGASE ATPSCKMT ME3 MMD BACE2 RNF19B AGO2 APOBEC3C PRB4 SATB2 PGAP1 HDGFL3 PICALM CTPS2 GLIS3 WDR70 FAM53B POLR3C PSME3 USP3 TTC39C CACHD1 TFDP2 STAT6 ARMC1 PCNX2 S100A2 PTPRG DNMT1 BANP TADA2A PCCA ILF2 AGAP5 FOCAD FANCD2 CCDC88C ENAH ZNF124 TFCP2 RBMS2 NFX1 PALLD ZNF608 NHSL1 TMSB4X OMA1 NUP42 RAB3IP SMURF1 FADS2 YAP1 GUCY1A2 BACH1 MID2 CCZ1B RICTOR PRSS12 GREB1L ERN1 SERINC2 ZNF652 UHRF2 CENPU RNF38 PTN DENND2B CDK14 PRPSAP1 KRT7 IRAK2 SLC39A6 TRABD2A EPHB4 ITPKC TBCD PITPNB PPHLN1 PLEKHA5 PPARG TAF15

Column: BMB-53-082_Supple2.xls-down_T24_vs_SV_HUC_1-Unnamed_14
Caption: named hsa_circ_0075828 in circBase database was the most highly expressed in 5637 and T24 (**Table S1**)
Genes (565): SERINC2 R3HCC1L CAMTA1 MINDY3 AP1S1 UBQLN1 AFTPH MPZL1 ASH1L BMPR2 NTNG1 UBAP2 CACUL1 SLMAP SS18 VEGFC BAZ1A FKBP1A LRBA TANC1 CRCP GIPC1 KNOP1 ASPH CTBP2 KCNMA1 ATG5 TNS4 ZYG11A DYM U2AF1 ANKRD11 DDIT4 NSUN2 ATP5MC1 ANKRD13C PTPRK ZNF148 LSM14A ANKRD12 FAM114A2 ILKAP SRSF4 XPO6 RNGTT KRT19 NID2 RPS6KC1 CEP192 RFC4 KDM4B XPO1 MAP3K4 TLK1 CPLANE1 MNT ASH2L CIZ1 TULP4 TOM1L2 ZRANB3 ACTR2 MRPS35 SEMA3C AFAP1 RREB1 MEIS3 USP10 TMEM39B PHGDH PINLYP PTP4A2 REV1 CRIM1 ROR1 FUT8 NDUFA10 SFXN1 ATAD2 FIP1L1 ACTN4 GLRX3 RAB6A MYH14 GLE1 LCLAT1 POMT1 YTHDF1 MYO1E ZNG1B LRRC37A ZNF277 TRAPPC9 NDUFS6 PHTF1 ZKSCAN1 ZFX TMEM131L DENND1A UBC CFAP44 TNRC6A AMOTL1 PDS5B ERCC6 ERGIC1 IBTK NRXN1 RPS28 BABAM1 STX17 EZH2 TBC1D1 DTNB WDR27 NSD2 GSK3B TRAF6 TRPM7 NR1D2 SUN1 DROSHA ADAM19 NUP98 RABGEF1 UBP1 GPHRA PRR5-ARHGAP8 CCDC7 LRCH3 ZNF236 CASP8AP2 PDXK NUP35 RICTOR SNX5 FANCL CDK14 MBOAT2 TSLIG3A RRAS2 KIF16B TMSB10 PRKAR1B PPARGC1B GMDS NDE1 TIAM1 UBE2D2 BRAP THADA UBE2G1 SRCAP LMBR1 TUT7 AGGF1 KIAA1958 KMT2E RNPEP DCBLD2 TUBA1B MITD1 CDYL SPSB1 FBXL13 DNAJB1 FAM185A SEC24A CDK8 RBM6 HP1BP3 PRELID2 CCDC169 ZNRF2 CSPP1 PEX3 PHF7 DIAPH3 PDK1 PLEKHM3 ECHDC3 ARHGEF10 WLS RYK ADGRA3 FN1 HSPA9 SAP130 RUNX1 EML5 RNF13 PDPK1 PEAK1 LPAR1 NBAS JPH1 ASB7 KCNQ5 GPR107 TTC27 DCAF6 PITPNB NHS SLC33A1 MIB1 SANBR ORC4 MEMO1 CD109 FBL BANP NAA38 RPL31 NDUFB10 ATXN10 ZC3H18 SUZ12 RPL8 ANKHD1 ETS1 RAB2A COP1 RACGAP1 BAZ1B WDPCP VMP1 GARNL3 DNAI4 NRIP1 G2E3 FOXP1 PHKB LPXN FTL CAPZA1 ZRANB1 EFCAB11 FAM13B KDM6A RPS5 URI1 TDRD3 ESRP1 AGPAT5 RARS1 RPS17 CTNNB1 C2CD5 RANBP9 FBXO24 IARS1 DOCK1 SMG6 NDST1 WWC3 PTPRF MED13L SLC45A4 TRMT2B RLF SEC63 RNF138 CLSTN3 UBB ERICH1 SMARCC1 MID2 RRP15 CD44 NSD1 SKA3 PHLDB2 DNAJC6 DTNBP1 STK35 UBA2 PTPN12 H1-3 RHEB BRIP1 GINS2 FERMT2 POLR2J2 NFIX COL5A1 ZNF732 SOCS7 TMEM181 DYRK1A ZFY STT3B ANXA7 HNRNPC ICE2 RPL7A RRM2 ZCCHC4 MAPKAP1 MT2A CCNY RBPMS2 METTL5 ZNF418 RGPD5 SEC11A ROCK2 PTPA USP25 KANSL1 SND1 NPEPPS RBM33 CSNK1G1 CRAMP1 ATXN1 YLPM1 PDLIM5 SIRT5 TSEN2 SMAD2 EXOC6B CHPT1 VAT1 MAP2K4 RSRC1 PKN2 TTC39C TMEM39A DEPDC5 CDKAL1 MAPK9 ABL1 LRP11 MMP9 EWSR1 ARHGEF7 MIMS1 PUM1 PCMT1 FNDC3B ENC1 GTF2I AXIN1 ARHGAP12 TNPO2 MBTD1 HERC4 LRP6 RIC1 BBX BLNK ACTB RPS9 PPP4R1 TLK2 GTF2F2 C2CD3 NFATC3 RBM39 MTCL1 CLEC16A FGFR2 TCFL5 RAB3GAP1 FAU G3BP1 SEPTIN10 MASTL PCED1B CDK17 POLE2 GRN WDR41 HAT1 CCAR1 RPL9 PRRC2B NEK11 MID1 PSME3IP1 KIRREL3 RANBP17 ZDHHC21 PCNX2 CLASP1 WDR20 PAIP1 DCAF8 EIF5B LCOR PDE8A ZNF423 N4BP2L2 GAPDH QKI LARGE1 RPS8 GFPT1 PAPOLA UGP2 UPF2 PTBP3 TUSC3 ATP9B TPST2 TBL1XR1 MARK3 IPO11 HUWE1 PSMB3 SCARB1 SLTM LAMP1 ARHGAP29 ATP6V0A1 SPECC1 CPSF6 TUBB4B DOP1B SCAF8 HEATR5B EXOC2 GALNT2 EIF3H HIPK3 RPRD1B MGA TNIK SETD2 PRRX1 PSMB7 PCSK5 KRT17 PIK3C3 RSRP1 CLMP SEMA6A KHDRBS1 FXR1 TRUB1 SUGP2 SLC38A1 ANKIB1 SETD3 CWF19L2 SP100 TMEM65 GRHL2 ENO1 PSPC1 RAPGEF5 CRKL PPP1R13B BARD1 NEDD9 MKLN1 PTK2 PHIP ZFC3H1 OAT KLHDC4 LEPROTL1 FOXJ3 TNFRSF11A SCLT1 BRWD3 ZNF91 KDM1A ITGB6 FLNB AP2M1 PHC3 ZNF394 RHOBTB3 STX6 SKP1 CDC73 NUP153 RPS19 PIAS2 PHLPP1 PLEKHA2 ANKRD27 TRIR MAP3K1 LRRC37B KAZN SPI1 RPL14 ARHGAP10 RANBP2 PRKCZ HSPB1 GAPVD1 STK3 RAC1 SLC22A23 CHST15 ZYG11B DOCK5 GSTP1 CTDP1 POLR2J3 ZBTB46 PARG OTULIN ZNF451 SUPT16H LIN52 KLHL8 MYBL2 HECW2 ANKS6 FARS2 ZFAT HDAC9 JARID2 TEX2 ATM RANGAP1 TTC19 FCHSD2 KMT2C RALY LAMA3 RNF213 DPYSL2 RNF169 HIPK2 PDSS1 EXOC4 RABGAP1 SEC24B DHTKD1 SP3 MSANTD3 ARIH1 MCTP2 TC2N FNTA RUFY1 FAM120A PLOD2 ARHGAP32 QTMAN TMEM245 NR3C1 ZDHHC20 CDK7 NETO2 PDAP1 GNAQ TMEFF1 ATP8B4 RAD23B NEURL1B TUBGCP3 TRIO TNPO3 CYRIB DNMBP ARMH3 RPL35 TENM3 NARS1

Column: BMB-53-082_Supple2.xls-down_s5637_vs_SV_HUC_1-Unnamed_14
Caption: named hsa_circ_0075828 in circBase database was the most highly expressed in 5637 and T24 (**Table S1**)
Genes (128): ADAM19 KCNMA1 DTNB SPECC1 PCSK5 ANKS6 SP100 LCMT1 NUP153 SNX5 DPYSL2 TNRC6A KLHDC4 AJAP1 GARNL3 NEURL1B PTPA DOCK1 DDIT4 HAGH CAP2 ZRANB1 PKD1 NSD2 HABP4 PRKCSH ZYG11A MYH14 ZDHHC7 RFC4 NFAT5 ZBTB46 DTNBP1 ARMH3 PLOD2 ERGIC1 UGCG TENM3 BICRAL ERICH1 COL5A1 EFCAB11 DNAJC6 SLC44A2 FOXJ3 DENND1A STK3 AMOTL1 TUSC3 NRXN1 FAF1 GLRX3 ROR1 ORC4 TNFRSF11A ZNF91 CRIM1 FLNB RAB28 R3HCC1L NID2 NEK11 TRIO CRAMP1 UBE2K KCNQ5 HSPB1 PHF7 USP9Y NPHP4 ZFY TMEM65 TKT SSR1 HMGCS1 GMDS MAST3 UACA USP25 PRKCZ DLC1 CCDC7 AGPAT5 RUFY1 AXIN1 ADGRA3 WLS RNF213 OPHN1 DIAPH3 MID1 DHTKD1 GPI GSE1 KAZN NSUN2 CTBP2 YTHDF1 DHCR24 ASB7 ATXN7 TGFBR3 PARN FN1 SPATA6 TCFL5 GAPVD1 TCF4 MEIS3 MYBL2 EVI5 PPP1R13B POMT1 KIRREL3 CCNY RPS15A TBC1D22A HSPA9 CIZ1 RANBP9 SHROOM3 ECHDC3 ANXA7 CTNNA1 RRM2 VPS35L BRCA1 SPOCK1
